Paper: PMC10658258
Source: Rummagene, which extracts columns of genes from supplementary tables. Genes are given as human symbols even where the study used another organism, and not in the table's order.

Column: mmc1.xlsx-Supplementary_Table_S5-SNV
Caption: Supplementary File (PDF)
Genes (12): FOXRED1 GLA PKP2 PTPN11 CHD7 GALT SLC25A13 ZEB2 RPS6KA3 NPHP3 PKD2 GLDC
